Source: Rummagene, which extracts columns of genes from supplementary tables. Genes are given as human symbols even where the study used another organism, and not in the table's order.

Genes (46): MORC3, FAM185A, ANKRD34C, CARD18, CCNL2, LIG1, SLC36A1, SZT2, ATP4A, DONSON, ASCC2, CASP5, ATOSB, MYO5B, PDK3, TAF7L, SNUPN, CYP2A6, GPC1, ZNF717, METTL18, DIS3L, ADGRG5, TICAM1, BRCA1, MAP4K2, GLYATL3, KRT81, RFX7, LRRC15, KCNJ12, RRP12, SHROOM3, PCDHA1, ZNF226, PKHD1L1, MUC4, SLC25A39, TMEM114, RANBP10, CPXM2, HS3ST2, RADIL, KISS1R, SLC12A2, CD248
Column: mmc1.docx-0-Gene_Symbol

Paper: PMC12271857
